Gene lists read by software from the paper's tables and supplementary files (Rummagene). Names were converted to human gene symbols, whatever the organism studied; row order is not kept.

Genes (1113): DLX2 CYFIP2 PIGL FCAR STK17A SLC2A4RG PNPLA4 WNT10B TSPAN3 SULT4A1 C11orf24 LPAR1 UBTF BTG1 CCNT2 MMP11 CHI3L2 B4GAT1 MRPL9 TAS2R8 TXLNG ULK2 SOX21 RHO PLA1A STX12 FOXF1 B2M TBL1X KIAA0040 GAGE1 KMO ROR1 MAGEL2 COL4A3 GRHPR IRS2 HABP2 IL1RN KIR2DS2 ZFYVE21 CEBPB TINAGL1 PRSS50 ADRB3 ZWILCH PIK3R3 LYZ C1QL1 BCL11A SEC14L2 LAMA4 NCOA1 MAST4 MTRR SCAF4 RNF14 ITGB3 C2CD2L ICAM1 ACSL3 PPP3R1 YPEL5 SEMA4G AHCY NEUROD1 CHRNA4 MALT1 FOXH1 H1-0 RPS4Y1 RREB1 MMACHC SLC28A2 PDX1 WDFY3 KLF12 BCL2L2 PTPN14 ANKFY1 XIAP NTRK1 KDM6A DDIT4 FOXN3 SLC38A10 SCAMP3 PHF20L1 MRPS27 TSPY1 SCEL LRRC17 PKM PDLIM5 CWH43 GPKOW USP46 HMBS DTX4 SRY THADA MDM2 COL5A1 ASTN2 BPGM PIEZO2 SPATA6 SLC9D1 STK25 CCNO LOX BRS3 BBS4 CHST8 HYAL1 MECP2 DPH5 NRAP CLCN4 PBOV1 ELK4 CXCL6 NRXN3 SMAD5 NEURL1 MARCKS CLCN7 FRY ADIPOQ SLCO4A1 FGFR2 PCDHA9 ATF1 PGK1 SUPT20H FERMT1 FGF5 SIN3B EGR1 JCAD USE1 PRDM2 KRT12 NPAS3 CTBP2 ST6GALNAC5 TFPI2 POSTN FKBP6 C1QBP GCDH MINDY2 TEF TAX1BP1 TLR6 OXCT1 EGFL6 GABRR2 PRAMEF10 TYROBP IL6ST BTN3A2 RSL24D1 ABCG5 KCND2 ADCY2 HACL2 PIK3C3 BMPR1B KIF5C PDZD8 BARX1 ADORA1 TCIM HRC LGALS3 GPR153 RAG1 DST TUSC2 SRSF6 TMEM63A B3GNT2 CAMK1G DYNC1LI2 SRP72 PHF3 POLG PCNX2 ITGAM GPRC5A GPR45 YIPF6 LEF1 HSPA12A BCO1 SLC25A11 CASQ1 SPON1 PPP1CB DNASE2 CHST3 GAD1 EPHB2 NPC1L1 NUMA1 SCPEP1 KCNK5 OLFM1 PIK3IP1 CIB2 SOCS1 OVOL3 EML2 LGALS9 ADRA1A B4GALT7 LETM1 AIF1 VCAN RECK STAG1 KCNH6 WNT7A KLF10 TM4SF1 ZSCAN18 DIO1 FOSB RBM26 CD226 PLAAT2 AAMDC FSTL3 PAIP1 CYLC1 ADAM22 TM2D1 RBCK1 SLC18A1 RIMBP2 ADAMTS3 DENND1A NPEPL1 GPATCH4 ENTPD5 ARSA HCFC2 ANP32D AEN ABO EIF5A2 SORL1 WASL JOSD1 SMAD2 ZDHHC17 PRRG4 EPHA3 RAD51 AFF2 PIP5K1B BAX HDAC9 WSCD2 MAP4K4 DCAF4 MYOM2 F3 RANBP9 SPSB1 SEMA4A CHN2 KCNV1 ACKR1 EFCAB14 GLP1R MT1X QSOX1 RBM19 FCN2 NPY2R NPTX1 IL13RA2 TIMM17B GPATCH1 IFI44L BET1L PODXL ALDH8A1 GPLD1 ENPP1 PURA DENND2A ZNF646 VAMP4 IDH2 GLS2 SCNN1B UBE2D1 FTH1 GOLGA2 CADM3 USP33 RGS1 LBP SEMA7A YWHAZ RPL11 APOH EFS PIK3R2 PTPRG MAN1A1 RANGAP1 GINS3 CTSA PAM NOL10 OPLAH VIL1 EGR3 JUN ZFP36L2 CXCR4 NTN3 RPL37 NAV2 KLRG1 SLC15A2 TGFBR2 MLXIP ELK3 COMT SLC48A1 PLCXD1 SLC4A5 LTBP3 TUBB1 IPO9 H2BC21 GP5 CYP2E1 GULP1 SLC35D1 NPR2 VN1R1 NPTXR RPL22 EZR MTMR14 HOXB7 COL11A1 MOK PGPEP1 GK MYO16 TRPV4 MIA2 CDH20 ANKLE2 APBB2 DMP1 TBCEL SCRG1 AP2A2 ACHE CORO2B NGF GLIPR1 OAS3 NEU3 RAB31 GGCX NFIB FBP2 ANKRD34C SLC12A1 ADM HIPK3 CHEK1 HSPB7 FLT3 HOXD13 NR2E3 SCGB2A2 DIMT1 SFRP4 SLC67A2 PBX1 RPL30 TNFRSF11B ACOX3 HSD3B2 SLURP1 SLC1A2 MBP TEKT2 SRC FZD4 SLITRK5 CYP4F11 RSPH6A HLA-DRB4 TLX2 LIN7A DEDD SMURF1 UCKL1 RPL31 NENF AKT2 CIITA ETFDH PRLR BTN3A3 CLN3 OLFML3 SLC35E1 EIF3E PTPN1 PSD3 MCTP2 BTN1A1 PHAF1 PAX8 KIF11 SCARB1 KRT6B CD2 TEX13B AVPI1 LHX2 IL5RA ZNF468 TNS4 CD164 UBE3B ILF2 NCALD CTSL FABP4 MCL1 NR4A2 MAP2K4 CRHR1 ZNF467 FAM135A CCDC121 MICALL2 PSG4 SLCO2A1 ADAM7 PRKAG1 GFOD2 MAF LY6G6C HLA-G P2RY10 BUB1 RPL7 TNFRSF10B PDXK MEPE RPS17 CETP TCF4 GTF2A1 MYH11 SFRP1 APBA3 HNF1A TNFAIP1 NOP16 L3MBTL1 RNFT2 NTS SIK1 YRDC GAL CSTA KCND3 CNNM4 CCNI UGT8 ACRV1 ACADS H3C6 LAMP2 CDKL1 PHKG1 NUP88 P4HB CELSR1 MAGEA10 AKR7A3 USP49 BRD2 MXD3 TXNIP BRINP1 HAVCR1 SLC12A4 OLFM4 ADH1C GYPB ECPAS KLF1 EIF4G2 GTF2H4 RPL9 SPRYD7 TTLL5 NEUROG2 IDH3G LGALS8 SENP7 CPT2 PLK2 RHBDD3 CSPG5 ZNF254 NEU2 PAX7 SH2B1 GAS2 ABHD5 PRKACA TLE4 KAZALD1 KLF11 ATXN7 SOX4 TSC22D1 SPINK2 PCLO METAP2 DYRK1A ASPH TLR5 TCF7L1 TBC1D2B TRHDE SGCD MAD1L1 SELENOT ERCC6L RORA PIGK TMT1A CCL4 CDHR2 CA12 RGS4 H4C4 CTNNA1 DUOX2 AGFG1 PDHA2 CXCL8 LOXL1 SCML1 EFCAB6 RNF6 RAB11FIP4 TNFRSF25 CYBB KLK8 ST6GAL1 PAX5 RTN1 CD44 H2BC12 F2RL2 SP100 STK38 INSR GRIA3 PLCL2 KLHL22 ACTB MPP3 DBT DSTYK APBA2 CRYGA ZMYND11 ZBTB32 CA3 PSMC3IP KCNMA1 PGK2 ZBTB14 AGPAT4 UBC CCDC33 DHRS2 GPM6B F5 KDELR3 MOB3B HOXB5 PMAIP1 SGTA SLAMF7 PTGER4 VCX2 MMP24OS CSF3 SLC38A7 CDH6 MMRN1 SNAPC4 LILRB1 AOPEP GPR135 SEMA3C MAP9 PSMD3 IZUMO4 CLTA FZD9 SLC39A9 PTEN AKIP1 ZNF532 PYCR1 FOXL2 TSKU SLC38A3 C6orf62 TM4SF20 TP63 PTPN22 GPR4 SUMO3 ZNF318 GRM3 GADD45B AVPR1B ANTXR1 LIN7C SATB1 KDM5D MTHFR STAB1 DPYD CCDC81 RPS12 CLTB SLC39A8 DSC2 NR2F6 IGF2BP3 SCNN1G CAT GPR183 LRRC3 ATP7B KEL PDE4DIP TOB1 PTGER3 HLA-DOB CHKA NBEAL2 RETREG2 LYN GREB1L SELL PPP2R1B FOS STAT2 RBM12 OR12D3 AZIN1 BMP10 CDH2 RTRAF RAB27B HIC2 ITGA8 KLF4 AR MC2R TPMT CYP3A5 NUP210 CHRNE ST7L IFT25 SYCP1 SPAG11A PVR IL6R VAMP2 GRM5 RAB27A EPO TAC3 IL1A EMP1 TENT5C PARM1 GAS7 DLC1 POU5F1B NRSN2 IGFBP2 OXR1 KCNN1 SIGIRR GJB1 CREB1 AUNIP PPFIA1 C21orf91 TMED2 STAC TOM1L2 PLXND1 CNPY4 MLX DOCK6 HEXB NOL7 PRKAA1 IL2RA HS3ST1 SYT2 PLAG1 PTP4A1 TNIK TSR3 PRSS21 SERP1 POU2AF1 SRGN REL PAPOLG TGM4 VWA8 SLC7A1 KIAA0930 LHFPL6 NTRK2 MAPK12 RGS12 NOL12 NME7 CYP3A43 DZIP1 HOPX CDH19 TPSAB1 PLA2G6 SLC25A46 S100P PLAT FAM163A ZNF500 RHBDL1 SLC7A2 TSC2 SWAP70 GRK1 GALNT10 ANGPT4 PCOLCE2 C1S SLC7A6 FOXG1 HLF STK16 UPK3B ARHGAP6 CFLAR SCYL2 PCDH8 KCNK10 RNF5 FAM162A GLUD2 ITSN2 RAP1GDS1 LRP12 GSTM3 SLC4A4 CFAP44 KBTBD11 CLCA2 MUC7 MYOC OTULINL LRRC32 AP2M1 PRKAR2A PROM1 ARHGAP11A ANGPTL2 EREG ANOS1 RBM10 MBD3 SSRP1 MRE11 PLXNA3 INHBA H2AC6 TNFAIP3 NBR1 ZFAND5 APOL1 USB1 PTPRR GET3 REEP1 FGGY TNR CEP63 PLEK2 ADGRB1 KLF2 BRCA1 SLIT1 SPTLC1 NCOR2 TAL1 B4GALT1 TMC7 ESR1 NCKAP1 ZMYND10 TMED10 GALC TCEAL1 OR1A2 PPP2R5C DSG2 NME8 AREG RPS6KA6 PTPN21 PTGER2 IGF1R PPP3CA IL23A NSMCE4A TRIM2 ATP6V0A2 SELPLG POLR2A DDR2 SIRPA NCLN ZNF460 SCGB1A1 TWSG1 MPO PHOX2A IL9R PARVA SNAPC3 GAP43 SERPINB13 CRISPLD2 CLC PFKFB2 CDKN2B AFAP1 PALLD CYP4A11 ABI3BP SHC1 TIMM22 KIF1C STRN EPAS1 TCFL5 SCNN1A SSX2IP AIMP1 SEC61A2 GLI2 ZNF235 CIC CEL UQCRC2 SEC23A TWF2 SDS KYNU FH EVI2B ARG2 MYLIP KRT37 RHOBTB3 ADH7 MED8 ANKRD49 GRHL2 GJB3 AGMAT PRKD2 TNNT2 ATG13 HAPLN1 COL5A3 KLHL20 TSPAN6 TPST2 IRF8 ACAN CCR3 MAGEB3 FAXDC2 CACNB3 IL22RA1 ADGRL1 MRPL42 VWF SMPD1 SPP1 OR10H2 MROH7 TPSD1 ELOVL6 TUBA1A ERVMER34-1 IL11RA TNNI3 ITPKB PTPRO CPM ADAM30 CLDN18 XPA PPP2R2D MILR1 RTN2 SETD2 EVPL EBLN2 WDR77 AMZ2 UBL3 DDAH2 ACOX1 TKTL1 SAMD4B PLA2G4C NCOA2 IGF2BP2 RAP2B NPPB MEPCE TSSK2 PDE4B PRB1 CALML3 NFIL3 CD40 JAG2 GIP PCSK1N CDC37L1 NDUFB7 ZFP30 SCG2 BCL6 CYP2J2 AKAP13 PTP4A3 DIPK1A DNTT KRT10 THAP7 SERPINB8 VPS13C TAF6L SOX2 LRPAP1 RAPSN PDGFB NEBL ACAD8 MEN1 LY6E MFAP5 CFAP410 TIGAR PLK4 DRC9 ZSCAN32 NCAPH2 APLP2 MAGEC2 NDUFA1 PHF7 CABP1 TMEM176A ULK1 ST8SIA3 POM121C PRNP MPL PCCA PTPRK ID2 BTC VPS37A SLN RERGL SUN2 SERPINC1 CHCHD7 SHOX DCX ISG20L2 DCT SERPINB10 IGFBP5 MGAT2 SLC35F2 ARL14 RALYL NPAT MMP19 VPS53 NAP1L1 PTCRA SEMA6C HHIPL2 E2F5 NPAP1 ARIH2 PRRG3 PCDH7 MPPE1 BMPR2 CADM1 GASK1B ZNF117 MED20 RBFOX1 FGA EZH1 PBK CLCF1 RRP12 OGFOD2 AIM2 NPRL3 NR4A3 KLK10 SMPDL3A SLCO1A2 GCGR PCDH9 EML4 PPP2R1A KIT SNUPN ALOX5 NR3C1 GATA4 DCLK1 CYP1B1 GPR137 ZFTRAF1 OCRL SPRY2 MAPT PTPRN2 ELOB TULP3 EPB41L1 BCL2L1 ILF3 XPO7 PDE8A PROX1 PLK3 CEACAM5 IDS TCN1 CACNA1D NUDT3 CA1 CUL2 PTPN20 GDF5 GNS CORO1A POPDC3 SERPINA6 SASH1 BCL11B HES2 ADAMTS9 DPT MYO7B SNTB1 ANXA2 UBE2Q1 SLC2A5 IGSF9B SBSPON ITPR2 TNPO2 ARHGEF12 ZNF7
Column: MGG3-7-e851-s001.xlsx-Sheet1-Gene_symbol
Caption: 317 down‐regulated DEGs were analyzed by analyzing the GSE11889 microarray data expression profile (Table **S1**)  Click here for additional data file

Genes (11): BCL2L1 BCL6 AKT2 BRCA1 CD44 FOS KIT MCL1 FLT3 CREB1 CHEK1
Column: MGG3-7-e851.nxml--Gene
Caption: 30 nodes, which were defined as major nodes. Among the 30 nodes (Table S3), **1**  The major targets in identified targets of CMLCREB1FOSKITBRCA1BCL2L1BCL6CD44AKT2FLT3CHEK1MCL1

Genes (935): TLL1 RLBP1 EIF1B TSPAN7 RUBCN WSB1 OSBPL8 BCL11A UBTF UGDH ERBB3 KCNH1 SCAMP1 UBE2B ARG2 NFIX TRIM15 ALDH3B1 ZBTB18 ID1 TROAP BUB1 CTNNAL1 TGOLN2 SERBP1 ANK1 PTPRB PURA KCNAB2 AAK1 IPO5 LY96 PAX8 CRHBP H2AC12 SLC11A1 MCM2 ABLIM3 AKAP3 AIP WIZ CA9 AURKB GSR SPDEF KPNA4 CBX7 DELE1 LSP1 FANCA TYR DNM1L NUP50 RRAS2 SEC23B NFKB2 EDNRB RASAL2 NUDT21 CYP2C8 HMGCS1 MMP2 CD27 DEFA4 SH2B2 CACNA1E SORL1 ELL2 RRM2 GNS MDM4 PTH2R MSX2 KLK3 RUNX3 MAP3K7 RET IL13 PDE4DIP IGFBP4 USP14 SLC49A3 ARAP2 COBLL1 KDM5A THBS1 MST1R PLPBP PDLIM3 MAT2A RRAGB S100A12 MED13 KAT8 BDH1 PTPRM ZNF674 DTYMK PDK3 LTC4S SERPINA4 ELN BRD8 PHTF2 PITPNA WDR45 EMILIN1 PRKAB2 TEKT2 MT1G ELK1 ITGA6 ETV4 SIX1 UGT2B11 TEP1 CDC45 DOK4 TTLL5 SLC16A2 SLIT1 PCDHGA12 FECH RAB35 SPON1 AK2 POLE MAP2 EFNA5 ETV3 DDX51 SC5D IRS1 NOTCH4 TRIM58 H2BC14 EDN3 AXL PDK1 ZNF174 BMP7 HAS1 PRMT2 TAP2 OLFML2B GAB2 SELL IFT27 STAR TMEM259 PTPN21 ALAD KEL FAM13C CDH17 TNPO1 LMO1 ESPL1 RAD54L STRN RPGRIP1L ITGAL GRIK5 WDR62 ZNF91 TEAD4 PRLR SLC26A2 DAZL ENPP2 ANKRD7 MKI67 ATRN CDC25A RNASE1 SETBP1 DYRK1A TCF7L2 RXRB TMEM8B IFI35 REEP1 TMPO CCNB2 H2AC15 FARP1 BCL2L1 YTHDC1 ZMIZ2 FGF7 SLC39A7 PPP2R1B WNT5A SNRPD1 RHAG AMELX WASF2 GJC1 TNP1 KCTD20 CASP10 ZMYND11 ADAMTS3 CDK13 SMG7 TRIP13 HBD KLF10 PKLR MAP3K1 GDF5 PDE1C EPOR SMC3 MAP3K14 PPIE HEBP2 ARK2N KIF2C POU4F2 SLC37A4 DLC1 SH3BP2 PIWIL1 FLNB ATP6V1A ARHGAP35 COG5 DHFR NRCAM HLA-F PKMYT1 TSC22D4 HMGB3 NR2F1 ZBTB7A H2AC16 ORAI2 GBE1 WASF3 ADA RGL1 CKS1B CD38 RAB40C HECW1 PACRG RBM4B GNRHR GTPBP1 ISG20 RIT2 OFD1 PLPP3 VHL PAICS CLTB HNRNPDL INPP5K PPP3CA GBP2 ATXN3 PRKCB NUP88 ARHGAP45 HAVCR1 HDGF GGCX CCR9 PIGK CENPF HNRNPU RPS6KB1 CCNE2 RAD1 RUNX1T1 HLA-G CREB1 CRYAB EFHD1 RGS6 ALDH6A1 IL6ST ESR2 PITX1 SIM2 UBE2C CAST TSHB PLK4 BLNK CORO2B DKK3 TTK PIP FGF8 MX1 MAN1C1 MAPT HSPA6 ZNF264 CDH11 GRB2 KLF4 PFKFB3 ARHGAP1 FOS PSMB7 CALCA CCNA1 ZNF43 DEPP1 RNASE2 SRPK1 ADK CD52 SLC22A2 EIF5B DUSP7 EMP1 PPIL6 PHF20 CTSZ KIAA0040 SPOCK3 BCL6 DOHH CEP170B SSH1 PPP1R16B MUC5AC MAPK10 CAVIN1 SNAPC3 TENT4A AGTR2 TMOD1 GTSE1 HLA-DMA TOP2B PCLAF PRKCI TRPA1 MBOAT2 GYPA SHC3 FEZ1 CDKN1A SCGB2A2 TNNT1 ACVR2A LGR5 MAP7 SUPT20H TYMP DPP6 RFK EPHB4 CTNNBIP1 MAMLD1 S100A10 RIN2 TGFBRAP1 RIMS1 MYOM1 TIPRL TMEM268 TFAP4 NIPAL3 CORO2A CHGB FGA NDUFS1 DUSP2 IRF2 GK2 HOXD4 TGM2 ARL4C TBC1D30 GNAO1 AKT2 RNASE3 SIGMAR1 KCNJ2 WIPF1 SMIM8 GLRB TOMM40 DIRAS3 MAP2K7 DICER1 MVP DST MASP1 ARSF BCAP29 LGALS8 PAEP CYP2A13 WDHD1 H2AC6 TAF4B TMEM243 HSD3B2 ARID1A IVD DPT MAD2L1 SKI BSG IFI16 KLRG1 EIF1AX THUMPD1 TNPO2 NCAPH PRRX1 DNAJB2 RAB3B RAB5B FGFR2 MMP15 CHST3 FZD1 NPTX2 NHLH2 SH3BP5 NEBL DLG2 SUCLG2 CCNF PLK2 SPTBN1 TFEB FBLN1 MYO9B MAN1A1 BCL10 ANGPT2 ZNF124 MTMR1 CHM KCND1 LMNA CCDC85B NCBP1 B4GALT6 SPTLC2 IL3 KIF14 TNFRSF9 SLC29A1 MED1 JCAD SMARCD2 ZNF365 DLAT ARID5A PXDC1 IDS CAT HLA-DQB1 NCOA1 RXRA CSF1 BAIAP3 TK1 CRTAM GAPDH TSPAN6 HPGD GFPT1 ITPKC IGFBP2 LITAF PRKCZ PDCD10 LSM12 ABCD1 PTPN13 LCT CTSG CD72 E2F3 MCM3 PIK3R2 CALR FLT3 H1-2 EPB41L2 PRPF40A HLA-E PPM1A G3BP1 MVD CLEC11A SLC16A7 ELAVL2 APOBEC3B MYL3 UBE3A CD53 TFAP2A ANP32E PCDH7 ZNF80 PLAG1 SELENBP1 PPP3CC ASGR2 TCF20 SLC2A2 H3C11 SPTBN2 BCL2A1 GAS2 H2AC8 NHLH1 PTK2B KCNH2 ITGA4 FCHO1 SPN PTH1R LIMCH1 LAG3 ISG20L2 ATOSB RIMS2 AFF1 SLC18A1 MXD1 MFAP3 MYO1E CYLC2 CDC6 PBX2 SBF1 PLOD1 SFPQ U2AF2 CDK5R1 ACTN1 CLK1 MOAP1 CALM1 BRD3 SLC4A7 DENND2B PRICKLE3 HTR2C KHDRBS2 MYOG TBCC RELA ACAT1 ZNF253 DCAF7 PIK3CD PACSIN2 SAP30 H2BC15 CELF1 UQCRB DFFA AGA KLHDC3 FOXM1 NCOA2 GABRA2 CD33 AP3B1 EFNB2 GUCY1A2 XIAP TRAPPC12 PRDM1 ACHE SIK1 CCL5 H2BC13 MAGI1 DXO GOLGA2 B4GALT5 CBS HMMR IL1RAP GTF2H3 PRPS1L1 FERMT2 ADD1 AZU1 ST8SIA1 GPD2 CSHL1 PROCR RALYL XPOT DOCK10 EPB41 SMOX RIPOR2 DNASE2 TMPRSS11D ZBTB33 TCP11L1 SMAD6 PKN2 CD44 MAU2 UBFD1 IDE KRTAP5-9 TLR1 ENTPD5 SLC13A3 UBXN8 ADNP2 GGH ITGA2B ADH1B ORC1 ST3GAL1 NEK1 CDKL1 TPM2 CHST2 IL15 TES SPTSSA SLC17A7 CDKL5 NFATC4 SMAD5 RRM1 IL5RA PRPF4 HDC CD300A CEP350 SLC15A1 JMJD6 ABI2 ZNF165 MSH6 CADPS MYD88 RBPMS ST18 STK4 LYZL6 H2BC11 UBXN1 TPM4 NF1 CUBN CCNA2 CEP112 NFASC H1-0 ATXN7 EPX CASP2 MYC B9D1 HOXA4 RDH11 RALGPS1 HSPA4 CYP2C9 CADM1 TRIM25 PCLO ACSL1 RAB2A LDB1 H2BC21 CELSR1 LPIN1 ITGB1 HMGB2 TNFSF8 PTPN11 LAMA4 EAPP KIT ZC3H14 GALNT10 MCM6 SOS1 GALC RAP1GAP TIMELESS ATN1 DSTYK SGSH CD79A BUB1B OSBPL1A RAB11B SBNO2 HS6ST1 MCL1 TCF4 TAP1 RAP2A POLE2 CIITA GATA3 USP9X CA2 OR7E24 ZNF273 SLC17A1 LSR ZBTB43 SERPIND1 DUSP3 VSTM4 WEE1 CD96 ABL1 CLC C6orf47 MELK FAS KCNN1 H2BC12 GAL BAX GATAD1 PRRC2A HLA-DOA RARRES2 BBX VPS13A DNTT MAZ FGL2 CLCN4 CRP TST BMP6 ABCD3 STK35 TLE3 MAPK14 HLA-DMB NKTR PTPRC ZNF154 ACP3 HLA-DPB1 PIGA CPSF6 SCD KDELR1 CAMSAP1 SMC2 FARSA XK ST6GALNAC2 GSTM3 NPFF INHA ALAS2 B4GALNT1 ANK3 PGR TPX2 PRIM2 ERCC4 TPGS2 GYPB CDKN3 NAIP CSNK2A1 HBB MAPK13 TFRC SUPT3H SKIL HSPA4L PRG2 MKNK2 HES2 TIMP4 NFIC FANCG COBL PLK1 NEO1 CRKL CDK1 ATP2B3 WNK1 FEV BRCA1 RNF115 RGS11 TMEM151B CBX6 ARR3 FCMR BRCA2 EVI2A THRA SNAP91 BFSP1 EMX1 ZWINT POU2F2 SST ZNF148 SOS2 ARHGAP19 TRIO TRAIP MYL4 SEL1L3 CLCA1 POLA2 TOP2A FLT1 TMEM63A KIF23 OVGP1 UFD1 PCDH9 NTNG1 GPC3 CYP7B1 IFNA14 ATF3 STX16 SPIN2A SMARCD3 RBFOX2 ITPKA PDPN GNB3 MMP12 HS2ST1 H2BC5 TMX4 IL1R1 SSR1 POMC ABCA2 MED14 GPR37L1 SPC25 RAB5C EXT1 SV2B ABCD2 SAT1 GPRASP1 CTSL KLF12 GCM1 DEK RAD51AP1 MAPK8IP1 PFDN5 SMYD2 WWP2 CD99 MAP3K9 RCBTB2 ARHGAP32 SLC7A1 NEFL CENPE IGSF6 RAB6B GRP BAIAP2 HMBS UBL4A GRIK1 BMX LEPROT CHEK1 FEZ2 SMC1A HOXC4 CRK KRT6A TRIP10 BAZ1A APOL1 AKR1C4 TFDP1 NCAPD2 ROR2 NOTCH3 NFAT5 MCM4 GFAP TP53 YIPF4 FTH1 CFD EPS8 GRM5 PPP5C SLC17A3 KRIT1 NUP214 CCDC144A SP3 ATP6AP2 ABCA1 GPR137B MARCKS FKBP5 FGB CDC20 CAPRIN1 CRX CASP1 CDT1 VEGFA LILRA3 RNF11 CDSN PVALB BTRC KIF11 EFNA1 STAT5B FNBP1
Column: MGG3-7-e851-s002.xlsx-Sheet1-Gene_symbol
Caption: and 346 down‐regulatedDEGs were obtained by analyzing the GSE11675 microarray data expression profile (Table **S2**)  Click here for additional data file

Genes (30): CBL AKT2 ESR1 BCL6 FOS CHEK1 SMARCA4 ABL1 STAT5A BCL2L1 KITLG KIT MCL1 SHC1 CREB1 GATA1 PHLPP1 BRCA1 ATR MAPK1 WDFY2 JAK2 FLT3 CDK1 AKT1 STAT3 CD44 PIK3R1 HDAC3 MAPK3
Column: MGG3-7-e851-s003.xlsx-Sheet1-Gene
Caption: as 30 nodes, which were defined as major nodes. Among the 30 nodes (Table **S3**)  Click here for additional data file

Paper: PMC6732304
